Gene lists read by software from the paper's tables and supplementary files (Rummagene). Names were converted to human gene symbols, whatever the organism studied; row order is not kept.

Genes (5): F3, F2, F7, ATP5PF, F5
Column: 11130_2024_1183_MOESM1_ESM.docx-0-Formulation_F

Paper: PMC11178570
